Source: Rummagene, which extracts columns of genes from supplementary tables. Genes are given as human symbols even where the study used another organism, and not in the table's order.

Genes (101): ABCC1, ABCG2, ADIPOQ, ADRB2, AKT1, ALOX5, ALOX5AP, APP, AR, BAX, BCL2, BCL2L1, CASP3, CASP7, CASP8, CAV1, CCL2, CCNA2, CCND1, CD40LG, CDK1, CDKN1A, CHEK2, CHRM1, CHUK, CRP, CXCL10, CXCL11, CXCL2, CXCL8, CYP19A1, DRD2, DUOX2, EDN1, EGF, EGFR, ERBB2, ERBB3, FOS, GJA1, GSTM1, HIF1A, HMGCR, HSPB1, ICAM1, IFNG, IGF2, IGFBP3, IKBKB, IL10, IL1A, IL1B, IL2, IL4, IL6, IRF1, JUN, KDR, LDLR, LYZ, MAPK1, MAPK14, MAPK3, MAPK8, MCL1, MDM2, MMP2, MMP9, MPO, MYC, NFE2L2, NFKBIA, NOS2, NOS3, NPM1, NR3C1, PARP1, PGR, PIK3CG, PPARA, PPARG, PRKCA, PTGS2, PTPN1, RELA, SELE, SERPINE1, SLC22A5, SLC2A4, SOAT1, SOD1, SPP1, STAT1, STAT3, TGFB1, THBD, TNF, TOP1, TP53, VCAM1, VEGFA
Column: fphar-12-777689.nxml--Gene_name; DataSheet5.xlsx-component-target_network-Symbol; DataSheet5.xlsx-degree_of_PPI_network-name; DataSheet5.xlsx-degree_of_PPI_network-shared_name; DataSheet5.xlsx-string_interactions-name; and 1 more
Caption: targets for QF against RSV-LI by evaluating the shared parts in the two segments (**Table 3**)  Information of core targets for QF in the treatment of RSV pneumoniaAKT1TP53MAPK3VEGFATNFIL6JUNCASP3MAPK8STAT3PTGS2MAPK1EGFEGFRMYCMMP9CXCL8IL1BCCL2IL10CCND1MAPK14FOSRELAPPARGICAM1MMP2ERBB2IL4BCL2L1CASP8NOS3IFNGSTAT1EDN1IL2SERPINE1VCAM1KDRSPP1ARTGFB1NFKBIAHIF1ACDKN1ANOS2APPMPOMCL1NR3C1CAV1MDM2CRPCD40LGCXCL10ADIPOQSELEPGRPARP1IRF1CXCL2IGF2IL1ASOD1HSPB1NFE2L2IGFBP3CCNA2GJA1IKBKBCASP7CDK1PTPN1LDLRPPARAABCG2ALOX5CXCL11CYP19A1SLC2A4BCL2PRKCACHEK2CHUKERBB3THBDNPM1ADRB2TOP1BAXHMGCRDUOX2PIK3CGDRD2ABCC1LYZCHRM1GSTM1ALOX5APSLC22A5SOAT1

Paper: PMC8672039
